Paper: PMC5042545
Gene lists read by software from the paper's tables and supplementary files (Rummagene). Names were converted to human gene symbols, whatever the organism studied; row order is not kept.

Column: pone.0163859.s006.xlsx-Sheet2-Unnamed_1
Caption: An overview of the coverage by WES, RNA-seq and targeted resequencing is shown in **S4 Table**  Recurrent mutations.A detailed overview over the two recurrent mutations.(XLSX)  Click here for additional data file
Genes (8): DDX11, CDC27, CHM, ZNF197, TIMM23B, MUC4, FANCD2, ODAD2

Column: pone.0163859.s005.xlsx-OS106-Additional_File_5_Overview_over_all_somatic_mutations_in_OS106_and_the_respective_coverage_by_WES_and_RNA-seq
Caption: all somatic mutations and their corresponding coverage by WES and RNA-seq is shown in **S3 Table**  Expressed mutations.An overview over all identified somatic mutations and corresponding expression level in all samples.(XLSX)  Click here for additional data file
Genes (872): MYO9A, CFAP58, TRIP13, SYNE1, SLC6A11, GTF2A1, RSPH14, RFWD3, DMD, TPSG1, PPM1F, VIPR1, RINL, DIP2A, WDFY4, DDX11, LRRFIP1, ANOS1, BAZ1A, HIBCH, SELENOO, GPATCH4, FBLIM1, PLEKHO1, SH3TC1, LTBR, ATP2A3, CREB1, WNT7A, CCDC171, DHRS9, SLC9D1, ARHGAP23, SLC38A12, DENND2D, RACK1, RYBP, DND1, ITPKC, SLC4A7, FUS, GRIP2, CCDC57, LHX2, DDOST, CELA3A, AR, CASKIN1, PGLYRP2, HS2ST1, DCAF4L2, COPS7A, CUL2, GNL3, JAK3, LY6G6F, MAGEC1, IMP4, PNRC2, FAM193B, IGF1, OSBPL9, TASOR, IFT22, PKHD1, YTHDC2, DNAH11, HEY1, ELL3, PPP2R5E, CFAP61, PCDH15, COL2A1, LRRC47, SMG5, CYFIP1, ABCC11, ANKRD36, PTMA, ENTPD5, HUWE1, PLEKHG2, LRP4, IGSF1, FNBP1, TTBK1, BCLAF1, NEURL1B, CYTH3, MED24, KLHL13, HHLA1, BHMT2, ADCK5, CIITA, TYK2, CD200R1, SLC35F3, SSH2, SAA2, ZNF207, DENND5A, AGTPBP1, DZIP3, GYG2, RAP1GAP, RPS6KA1, ENTPD6, POLR3E, DPYSL2, HK2, ZNF384, UQCRB, DMRT3, CYP2A13, DCBLD1, CROT, PLOD1, MUC5B, SLC8A3, EEF1E1, MMP13, CCDC110, ZNF395, LIG1, IQSEC1, TMEM132E, OSBPL3, CEP41, SLC14A2, PLPP4, SRRM3, AFDN, PLEKHN1, DNAH7, GK, ZNRF4, PAH, MED30, LAMA2, PTPRU, PRKCB, KLHL14, NCAPG2, TXNDC9, ZNF407, DGAT1, ZNF197, KLHL22, LRP2, MBNL1, KHDRBS1, GPR45, COL22A1, CCDC144A, ZNF717, HELT, CCDC122, CDH13, ATP9A, FAM131B, GUCA2B, DSP, MANBA, DPP6, KIF14, TMEM214, WNK1, NOD2, CKMT1A, CPNE8, DRG1, CCNE1, FMN1, FAM120C, SEC62, ITPK1, SORCS2, SORBS1, MAP2K1, GTPBP2, EML2, FRG2, SEC63, SANBR, IFNA13, PRX, SELENOS, SIPA1L1, PALM, SEC22C, PIK3CG, MIB2, FOXP1, PPA1, RPS6KB1, PPT2, MEP1B, WRAP53, GAB3, KIF5B, PTH2R, JUP, LRRC59, MAP3K5, ENDOU, PGGHG, KDELR1, INPP5A, HAGHL, CORO7, GIMAP6, CDIP1, PIWIL3, MAP7, WWP2, LAMP1, SF3B3, ALDH1A2, DRC3, SRC, TEK, SPTBN2, LATS1, EXD1, FLNB, OXNAD1, ZNF283, PSEN1, SLC35D2, SCN4A, CHRAC1, LAMB4, COL1A2, MACROD2, SKIC3, ETS2, MYO6, TYSND1, BPIFB1, PDCD1, RASGRF1, TMEM176B, MED9, MAPK12, GIGYF1, PLEKHB1, GABBR2, RIPPLY3, PZP, ANGPTL4, GBP1, TANK, CCDC66, SNX29, CPAMD8, TOP3B, MYH14, RIF1, KDM4A, TTN, DNAH9, POMZP3, AKT2, NAP1L4, NAA25, ANLN, TACC2, HFM1, FBXW10, HNF1A, CD5, HOXB3, FUT5, SGCB, H2AZ2, COL9A2, CEMIP, FRG1, COMMD6, TUFM, CSNK2A3, BEGAIN, DCLK1, SLC22A14, OAS3, DGKK, PRKCD, IGBP1, DQX1, CFL1, BMP8B, COL26A1, CEP170, ADAMTS14, FAT3, ZNF7, GNAL, GSDMC, NAV2, FLG, PPP4R4, PRPF8, ZNF57, OBSCN, C9orf72, WNT5A, KCNT1, PRPS1, PYGB, BMP5, TTLL8, NCAPG, DHRS1, PRB2, HAPSTR1, ANKRD17, FUOM, CHID1, SLC25A1, IRAK1BP1, MAGEB6, LMNB1, B3GALT4, ADAM32, OBP2B, KRT8, GABRD, DSG1, PPP2R5C, ANAPC5, STK25, USP36, PARG, L3MBTL1, MCC, BICD1, TLK2, SEMA5A, BLNK, CTC1, RBM48, LILRB3, USP48, NOTCH1, PPP1R12B, PCYOX1L, CYB561A3, SIRPB1, GRIN2D, MAPK10, DYNLRB1, TRIM6-TRIM34, VPS13A, TNFSF12, MAL, DNAH2, DACH1, SCGN, SNRPN, CDK11B, OGDH, KCNT2, CLSTN1, HOXA7, TH, MSMO1, MECP2, ASB3, MYOCD, COL5A3, ANK2, PARVB, ADAM15, CD40, LRRC34, OPTN, ARHGAP39, CCDC13, CDC42BPA, ALDH3A2, LGALS9C, CYP2F1, H2BC12, EVPL, TNFRSF25, UBTF, SLC38A10, ABHD2, STIMATE, BOD1, PNLIPRP2, C11orf24, RNPC3, MYB, ATP13A4, CRIP2, TUBGCP4, ADRB3, CDC27, PCNX2, SLX9, IMPDH1, DPP3, FRAS1, LAMP5, GANAB, RHBDD3, KYAT3, CYP4A11, PGM5, SEPHS1, FAM234B, NOXA1, IL32, TRAP1, ANO6, FCHO2, IGSF21, VWF, CES5A, FCGBP, ITGB8, CAMK2G, MADD, BCL6, CCL15, SPRYD4, ST6GALNAC2, PXN, COX10, DSC2, DEAF1, ARFGEF3, STX4, DNAJC18, SNX7, ASTN2, ANKMY1, KLF8, TBX1, ZNF155, ACAN, SESTD1, EGR3, NEO1, HPCAL4, SLC6A19, FARP2, SCHIP1, RBM20, MST1, DDX18, LAMB3, KCP, ZNF99, ATCAY, PSAT1, ARSL, NEK11, VILL, MEGF6, PLBD2, NRTN, TRMT1, TNXB, ZAN, PIWIL1, NUF2, CSMD2, DHRS12, CEACAM3, RAPGEF3, SHISA9, ITGB1, CRCP, PI4KA, EIF3K, RNF32, GARIN5B, PDE4D, SCGB1A1, PCDH1, MEX3D, NPEPPS, GALNT2, XCL1, ZNF157, SEC24D, SCG3, ZNF780A, NOP2, P2RX1, FCHO1, KCNQ2, PICK1, ZNF341, MAGEB16, LRRC4C, GATA4, FBXO27, SLC18A2, HMOX1, SMARCD1, RPTOR, PDAP1, MRPS11, TXNRD2, SLC34A1, CDH4, SLC7A5, SIK1, MUC4, GLMP, SFTPA1, RYR2, PGD, PAN2, MCCC1, TMCO5A, CNGB1, TYR, CD6, GATA6, CAPN15, CSPG4, ZNF350, CAV1, THRB, COG4, CAMK2D, UNK, RTL4, KLHDC3, AICDA, PLXND1, RHOBTB3, ZNG1B, PLXNA4, RPGRIP1, ENTPD4, OLA1, CACNA1E, DSTYK, GPR179, HPS3, PTPA, ZNF598, VDAC3, SFMBT1, SIGLEC12, ASB2, HAGH, SPAM1, NME5, CNTLN, BTNL9, MGAT4A, ADGRL1, PLXNB2, KRT32, TCFL5, AVL9, CHM, CEBPE, GRIK4, PLPPR4, ATP5MJ, APC, PUS7, E2F8, ABCB8, C14orf39, PAX7, PHLDB2, ATP2B4, TNFAIP3, NQO2, TBC1D3, SDK2, CHEK1, LCN10, PKHD1L1, DENND1B, TRPC6, ABR, AFAP1L1, RASA4, CADM1, NIBAN2, ARPC1B, KHDC4, TDRD9, ZNF780B, ERCC3, GGCX, SLC45A1, PASD1, NLRC4, CCDC63, EDEM2, SPMIP2, CCDC14, TCEA3, ANAPC7, CMTM4, ANKRD36B, RUSF1, DHX57, TMEM121B, FLYWCH1, STK31, ABCC12, AKAP3, EPB41L1, OGDHL, PSMB6, ATG7, SERPINB6, ATP6V0A2, UNCX, ADGRE2, SLC5A11, ERCC6L2, HDDC3, LIN9, UNC45B, KIF16B, ARHGEF37, OIT3, POLR1C, TBX6, MED14, LILRA6, ATAD5, SYT4, MAST1, CLEC16A, USH2A, ALKBH4, FRS3, SLC25A10, ECE1, RAPGEF4, CLK4, PTPRA, NPLOC4, NDUFB1, CFAP47, TMEM80, HMCN1, DLL4, DNMBP, MICAL2, NCCRP1, LIFR, SCNN1D, SLC2A14, CACNA1H, EP400, ABCA8, SCNN1A, CHPF2, MPP4, VCP, CCDC32, FAM47C, SPRYD3, MCOLN1, COG5, ZNF709, DNAH8, STPG2, ARID1B, TESK2, TMEM44, C1orf21, KATNAL1, USP4, RAB5B, MICAL1, MAGEA4, ARHGEF7, SH3RF3, NNT, LRRIQ1, LRIG1, TLE6, PPP1R18, INTU, BCOR, CCDC170, AMPD3, ITGA9, TTLL11, MMP21, MYOM1, NADK, CEP250, BAZ2B, PTPRB, VWA3B, FNDC11, SREBF1, PKP3, NLRP3, NBAS, DNAH10, TSFM, FXYD5, SPG7, SMARCA4, SLC22A11, HTRA3, CABP4, ORC5, TCOF1, TLE3, SP140, C2CD3, FBXL2, GLYR1, LRRC43, PKD2, ZNF253, C11orf42, TNK1, EIF4G3, SSR2, PRDM10, DBN1, MYO5B, CA12, MUC1, RFPL4A, CARMIL1, METTL21A, COL13A1, ZNF33A, ZNF862, MRPL10, ANKRD11, SYTL5, MYBL2, ZC3H7B, GFPT2, SULT1C3, FKBP15, POU2AF1, LMTK1, TSPAN8, DNAAF9, SPG11, CALCOCO2, UGDH, CLSTN3, RBFOX1, ITIH4, PTPRJ, APBB1IP, ANK1, CETN2, IQCH, CNOT1, ZBTB35, FAT2, COPB2, SLC22A8, CEP152, AUH, MEIOC, WDFY3, MPG, TBCB, FAM149B1, MANBAL, GPAT2, ELL2, GLIS2, CDKN1A, DAGLB, COL9A3, ACER1, ASXL3, CCM2L, POLN, FAM170A, NUP43, MAP3K6, CAMSAP1, FOCAD, AHNAK2, DCAF12L2, PAPOLG, PSMD13, IL40, PIKFYVE, FANCD2, EML1, MAPK4, HNRNPA0, TSKS, ATP12A, AMPH, SPG21, TAS2R46, CACNA1C, C1QTNF4, TCEA2, ZNF581, STMN3, SECISBP2L, YWHAG, ZGRF1, ANO1, PLXNB3, CTF1, NELL1, DDX51, IQCF6, SRRM1, CPSF7, TTL, DAPK2, SLC39A4, RNF212, ZBTB17, REXO4, ADORA1, WT1, CSAD, LRRK1, MDGA2, AKNAD1, SOHLH1, NUP210L, CCL27, ELP2, FAT4, CACNA1B, PDE7B, HSD11B1L, VWDE, MTNR1A, F11, DISC1, PPL, CCDC92, ANKRD28, AIG1, TUBAL3, NUCB1, CLDN19, SYTL2, RASGRP3, MGMT, PCSK6, SEC23B, PRKX, H2BW2, RCCD1, GLB1L3, CCNB3, DNAJC13, TPTE2, USP6, LYSMD4, PLEKHG6, CLCN5, TRABD, FBXL13, SIM1

Column: pone.0163859.s005.xlsx-OS111-S3_Table_Overview_over_all_somatic_mutations_in_OS111_and_the_respective_coverage_by_WES_and_RNA-seq
Genes (714): MROH2B, PROM1, ZC3HAV1, CARMIL2, VPS35L, SGMS1, PSTPIP1, CARD11, IL6ST, AKTIP, TAF11, ACSL5, OR5M9, USP10, SPDEF, ZXDB, RNF17, UMODL1, DMXL2, ZNF717, RBBP6, APOBEC3H, H2BC18, KIN, MCM3, OSBPL11, DZIP1L, KLC4, VANGL2, PSMG3, TNFRSF8, MEGF6, CCDC74A, EEA1, BHLHE40, SMAP2, SERPINA6, EEF1A1, LRRC69, SUMO1, FBXO11, CDH2, CD2AP, DHX38, PAPPA, ZFP62, GRM4, CD5L, ELOA2, CES3, OGA, FBL, C15orf61, RDH14, FANCI, PDXDC1, GET4, GAK, RLBP1, ADAM21, PCLO, PODNL1, LTBP1, TMPRSS5, HPS3, NHLRC1, NPHS1, ZAN, TNKS2, DNAI7, HIF1AN, ZNF746, PRDM7, CEL, NBPF10, CACNA2D4, LARGE2, MCC, DNAJA2, DUS3L, NUP107, GRAMD1C, MSANTD2, NAT9, NBPF3, BRD3, TTLL13, MPHOSPH10, SYNRG, GTF3C2, ABCA8, FOXJ3, AGBL1, RORA, SUPV3L1, SERPINB13, GLA, KRT73, NPTN, CFAP91, RASGRP2, FSCN3, UNC5B, TONSL, RPL18A, CFI, SETD3, CYP2B6, RAB14, DSTN, ACADS, SPARC, TTN, DNAH6, AP1B1, TMC7, MCM5, NPTX2, NCF2, RBMX, ROS1, WDR81, STRADB, BSCL2, FBXW9, PPFIA4, DNAH10, RPUSD3, AP4M1, SRRM5, MAEA, ALPG, FOXP2, SLC11A2, XIRP1, MYO3B, ALPK1, MXRA8, PIGN, JPH3, IGF2BP2, TNFRSF1A, FMNL1, PRUNE2, ARF6, HNRNPA0, DICER1, COL5A3, TERF1, PDE2A, CCDC18, AHNAK2, ZNF638, PAAF1, COL4A4, ZFP90, OTP, TSBP1, PLS1, HJURP, LILRB1, RPH3AL, MAPK8IP1, ATP10A, CFAP221, RORC, FANCD2, ITGB1BP1, CCDC88C, EPS15, MLLT6, ASAP2, CPNE3, XKR4, ZNF595, TAS2R46, GRIA4, THSD1, KIRREL3, ONECUT3, VLDLR, FBXL18, IQSEC1, COCH, TMC5, PRIM2, KCNK10, RPTOR, CCPG1, EPS8L2, GALNT6, ING3, CACNA1D, OBSCN, GPATCH2, SH3GLB2, SLC2A4, DDX60L, CDC42BPB, ETV4, VWF, MUC5B, SDHA, CCN4, ARHGAP27, KRT4, LMF1, TRIM37, CIC, HYDIN, ACVR2A, GRIPAP1, DOCK9, NR4A2, PCMTD1, MYOZ3, NDST1, JMJD6, RPL41, VPS13C, CDH1, KAT6A, MESP1, PCDH10, PTPRJ, HEBP1, DCLRE1C, POFUT4, AP1M2, BTBD6, RBM14, CFB, EPB41L4A, RSPRY1, COX10, ACSM1, NCOA6, HOXA7, MFAP3L, RFPL4A, USP38, ZNF419, SLC25A41, FZD5, RELN, USP47, DHX57, VENTX, CFAP52, DGKK, PCGF2, ZNF354A, COMMD7, SSX7, PPP3R2, MARCO, NDRG4, NBAS, MYLK3, MOCOS, KPNB1, ICAM1, ADGRF5, CR1L, PHF21B, KRT81, HSD17B1, CSNK2A1, SLC26A4, SATB2, ANGPTL6, ZNF449, CAD, AMOTL2, ZNF492, CILP, SLC43A3, CAPRIN1, POLR2J3, AZIN1, GARNL3, NFE2L1, CCDC159, ATP8A2, VAMP4, TRPV5, SNRPA1, PM20D1, CXCL6, KDELR1, CACNA1B, SPTLC2, NKX2-5, CNTNAP2, PTPRK, TLN1, ODAD2, CFAP92, CLASRP, CDH8, PEPD, ZNF222, EFTUD2, HEATR5B, PHF2, ZNF521, APBB2, CROT, PPP1R14A, AGBL5, ZNFX1, TRAF4, WT1, FANCA, SHISA6, SETBP1, DOP1B, CCDC154, EVPL, EDNRB, ADGRF4, DPPA3, FBXO22, ZC3HC1, SGSM1, CIMAP1C, EXD3, USP34, MST1, CCDC171, CFAP65, NABP2, GAB4, ZNF649, DMTN, WRN, RCBTB2, KL, TNFAIP2, IQCF3, KCMF1, MIA2, KCTD9, FLG, PAN2, CCN5, TBX2, OSGIN1, UBLCP1, SPARCL1, MYOM3, COL6A2, SPOUT1, LAIR1, IL17REL, DNAH2, ZNF827, FLT1, GUCY1A2, OR1D4, SOHLH1, MUC4, SYNE2, GPAT2, TIA1, NTNG2, CRAMP1, RFC2, WDR43, USP20, MEP1A, TMEM161A, KCNT1, PLCD3, TMPRSS9, MCF2L2, RECQL5, PDS5A, NANOS3, NT5C1B, DHX36, LDB1, CEP162, SLC71A2, KDF1, MYCBPAP, TJP1, SSR1, UGGT2, SNX9, PAK5, ATP1A1, C16orf46, CCNA2, MAP2, TBCD, HDAC6, ZNF608, SAMD9, CYP2F1, RBBP5, KRTAP4-7, SLX9, FCGR3A, MARK2, TM4SF5, RUFY4, ZNF547, DPRX, SLC6A4, ADCYAP1, MICAL3, AGL, COG1, ABCC2, ABCA3, KRT12, VIPAS39, MICALL1, SPAG6, ANKFY1, SASS6, PRAMEF12, SORBS1, PLA2G2F, FCGR2C, ITGA5, KAT2A, JAG1, PARG, BOD1L1, WWC3, CATSPER2, KREMEN1, CRTAM, POM121, SON, CHPF2, STK10, KTN1, SLC9A7, FOCAD, SMAD3, ZC3H14, CFAP161, ACTBL2, WDR93, ROBO4, PLEKHA1, KIAA2013, HCFC1, CASZ1, RASAL2, SLC2A4RG, EED, FCRL2, PFKFB2, RYR2, KIF19, FER, NONO, CEP43, SLC12A4, ZDHHC3, AP3S1, RFPL1, EME2, FEM1A, FAM47B, CROCC, IGFBP5, DFFB, NUP88, ARHGAP4, ESYT1, UNC5A, ATP5F1D, LPA, ZSCAN32, STAB1, IP6K3, DGCR8, KIF4A, FCMR, C12orf57, OR8H3, CACNB4, ASCC3, NFASC, RBM12, CACNA1F, CNTN4, TYW1, DERL2, ARRDC2, KRT15, AMPD3, MKS1, BET1L, ENPEP, FOXN4, VSIG4, RNF32, OR51G1, CCDC77, HUWE1, COL7A1, HLA-F, LRCH4, ATG7, PPT2, RBM15, CXCL12, ETV7, ARVCF, ITGB1, ECT2L, DMBT1, PRKCH, CACNA1C, ZNF493, MAP2K3, CAPN8, WDR41, SERPINA3, TULP2, SLC30A6, USP6, ERMARD, MGAT5, SYNJ1, TERT, MYF6, ANKS1A, POTEA, SOX21, ANKRD42, ADAM2, STAT4, GABBR2, LGALS4, IGSF3, DGKB, STK39, POLA1, TCTN3, TULP3, GALNTL6, CCZ1B, ENOX1, PYHIN1, RFX1, CDC27, NEK5, XPO1, GRIN1, BAIAP3, EXT2, KLF15, MYO7A, TMEM63B, UNC93B1, GEMIN8, ITPRID2, PYCR3, DNMT3A, TMTC1, MAST2, CAB39, TNS2, SPEG, CCNT1, PLCG2, COA1, SPEF2, ITGAX, SLC22A2, CTSE, PALLD, CCNG2, L1CAM, ORC2, SNX29, PCDHA8, ACAD9, TYMP, ATP6V1E1, SP100, MMP16, COBLL1, OR6K6, LAMA5, PPP4R1, FER1L6, GTSE1, ADGRD2, PMP22, FGD4, OVCH1, ARHGAP5, GPN3, IGF2R, CEP290, PIGT, ABCC10, GSTT1, DDX11, POLR2E, COL18A1, FAM24A, ELF4, GGT1, PHTF2, SRC, LGALS9B, PRKDC, CYP4F22, SLC39A4, ANO5, NRXN3, SFTPB, CATIP, ERMP1, RPN1, ACOT9, NCOR2, SPNS2, KLHL8, KIF16B, MUC13, LLGL2, PIBF1, RB1, DDRGK1, KCNU1, BPIFB2, CAMLG, NPEPPS, CEP97, HERPUD1, HS6ST1, CABP2, ITK, SUN1, CEP83, MICALL2, SORCS2, CIROZ, FRS3, ADCY1, DNAJC13, MAPKAPK3, SUSD2, ZFYVE1, LAMA2, DNAH17, CCDC78, DLG2, HTR3A, TXNRD3, FBXL16, ADAM33, KIR2DL3, ACOT7, S100A7A, LRRC14B, ACLY, G6PC3, PREX2, CDC20, CACNA1A, BEST2, PRMT3, LIN28B, CAGE1, CLCNKB, TVP23B, ADORA2A, LGALS9C, INTS3, IDI2, MYRIP, SNTB1, PLXNB2, ZFP30, HHIP, ELAVL1, OR2L8, KLHL2, ETS1, MDN1, TMEM260, HPR, CNDP1, NDE1, LAMC1, ALG12, EMP2, KMT2C, KDM3B, BPI, DAO, TAOK2, ZHX2, PLXNB3, GNL3L, ABCA2, GCSH, ATP13A4, SLC12A5, PPP1R12A, DLGAP5, SP110, CRNKL1
